Source: Rummagene, which extracts columns of genes from supplementary tables. Genes are given as human symbols even where the study used another organism, and not in the table's order.

Genes (204): AACS ABHD2 ABTB3 ACP2 ACSL6 ACTN4 ADGRB3 AFF3 AGGF1 AGK AGPS AKAP12 ANK1 APC APEH API5 ARHGEF9 ARMCX5 ASAP2 ATP2B3 B3GNT2 B4GALT6 BABAM2 BASP1 BCAS2 BNC2 CA13 CACNA1B CACNA1G CADPS2 CAPRIN1 CCDC85A CCNH CD226 CDC27 CDC42 CDH11 CDK14 CELF4 CENPU CHGB CNPY2 CNTN4 CNTNAP1 CSNK2A1 CUX2 CYB561 DAAM1 DAPK1 DCLK1 DDC DENR DLD DLK1 DMXL2 DPP10 DYNC2H1 EBF3 ELAVL2 ELOVL6 ERC2 FAM3C FARSB FGF13 FKBP11 FOCAD FRY FXYD6 FYN GABBR2 GABRB3 GBE1 GCH1 GPALPP1 GPC3 GPLD1 GPR135 GSPT2 HES5 HLTF HMGCR HMGCS1 HS2ST1 HS6ST3 ICMT INSM1 ITPR1 JPH4 KCNB1 KCNJ6 KIAA0319 KLC1 KLHL1 KMT5B LDB2 LMBR1 LRP1B LRRN3 LXN MAN1C1 MAPK9 MCC MN1 MSMO1 MTCL1 MX1 MYO5A MYRIP NDFIP1 NETO2 NGLY1 NMT2 NPNT NPTN NRXN3 NTRK3 NUP93 NUPR1 OPA1 ORC5 PBX1 PCDH8 PCLO PDE1A PDXK PECR PEX19 PGM2L1 PGR PIP5K1B PITPNM1 PKP4 PLCB1 PLEKHA5 PLPPR4 PNKP POLR2J2 PPFIA2 PPIP5K2 PRKAR2B PRR11 PSD3 PSEN2 PTCD3 RAB27B RAB6B RALYL RBFOX2 RCAN3 RET RFK RGS7 RHOJ RICTOR RIMBP2 RIMS1 RIMS3 RNF10 RNPC3 RRAS2 RTF1 SCN2A SDK2 SGIP1 SLC18A2 SLC25A16 SLC30A9 SLC6A3 SLC8A1 SLC9A6 SLITRK5 SOX6 SRCIN1 SRD5A1 SSTR1 STAG2 STARD4 SUB1 SV2B SV2C SYNGR3 SYT1 SYT17 TAB3 TH TMEM97 TOM1L2 TOX2 TPBG TSPOAP1 UBE2J1 UBE2K UQCC1 VAMP4 VPS33B VRK1 WIPF3 XKR4 XPR1 ZBTB20 ZC4H2 ZNF160 ZNF226 ZNRD2
Column: pone.0004955.s005.xls-Sheet1-Table_S5_-_Neuronal-loss_associated_genes_removed_by_correction_paradigm
Caption: al. study[13] and so were retained in the analysis. The removal of 209 genes (**Table S5**)  ‘Neuronal-loss’ associated genes removed by correction paradigm. Identified probes with fold change's for the three brain regions in the Moran study that followed the pattern, LSN>MSN>SFG.(0.05 MB XLS)  Click here for additional data file

Paper: PMC2654916
